Paper: PMC9117268 (part 3 of 4)
Source: Rummagene, which extracts columns of genes from supplementary tables. Genes are given as human symbols even where the study used another organism, and not in the table's order.

Column: 41467_2022_30322_MOESM13_ESM.xlsx-Fig_S6a-Symbol
Genes (1407): AARS1 AATF ABCA3 ABCB1 ABCB10 ABCC1 ABCC10 ABCC4 ABHD12 ABHD16A ABHD2 ACLY ACTB ACTG1 ACTMAP ACTN4 ADAM10 ADAM17 ADAMTS1 ADAMTS2 ADCY6 ADCY9 ADGRG6 ADGRL1 ADIPOR1 ADIPOR2 ADPGK ADSS2 AGPAT1 AGPAT2 AGPAT4 AGRN AHCY AIG1 AKIRIN2 ALDH18A1 ALDH9A1 ALDOA ALG1 ALG10 ALG10B ALG11 ALG12 ALG14 ALG3 ALG5 ALG8 AMBN AMFR ANO5 ANO6 ANOS1 ANP32B ANP32E ANTXR1 AP3D1 AP3M1 APH1A APLP2 APMAP APOBEC3C APP ARF4 ARHGAP19 ARID2 ARL2BP ARL6IP1 ARL6IP5 ARPC3 ARV1 ASIC1 ASNS ATAD1 ATF4 ATF6 ATF6B ATG2A ATG9A ATN1 ATP11B ATP13A2 ATP1A1 ATP1B1 ATP1B2 ATP1B3 ATP2A2 ATP2B1 ATP5F1A ATP5F1B ATP5F1C ATP5MC2 ATP6AP1 ATP6AP2 ATP6V0A1 ATP6V0A2 ATP6V0B ATP6V0C ATP6V1B2 ATP9A ATRAID ATRN AUP1 B2M B3GALNT2 B3GLCT B4GALNT3 B4GALT1 B4GALT5 BAMBI BCAM BCAP29 BCAP31 BFAR BMP6 BMP7 BMPR2 BPNT2 BRI3BP BRIX1 BSG BTF3 BUB3 C1GALT1C1 C1QBP C1QL1 C5orf15 C6orf136 CA11 CA12 CACHD1 CACNA2D1 CACNG2 CAD CADM4 CALR CAMLG CAMTA2 CANX CAPN2 CAPRIN1 CAT CBL CCDC134 CCDC167 CCDC3 CCDC47 CCDC6 CCNA2 CCND2 CCNG1 CCNI CCT2 CCT3 CD109 CD151 CD164 CD276 CD320 CD46 CD47 CD55 CD58 CD63 CD81 CD83 CD9 CDC50A CDC5L CDC6 CDC73 CDH2 CDH4 CDIPT CDK1 CDK6 CDS1 CDS2 CDT1 CELSR2 CENPF CEPT1 CERS1 CERS5 CERS6 CHAF1B CHAMP1 CHCHD2 CHPF CHPT1 CIB1 CISD2 CKAP4 CKAP5 CKB CKS2 CLCN3 CLCN7 CLDN1 CLDND1 CLGN CLIC4 CLN6 CLPTM1 CLPTM1L CLSTN1 CLSTN3 CLTC CMTM6 CMTM8 CMTR1 CNIH1 CNIH4 CNNM4 CNOT1 CNOT11 CNPY3 CNTNAP1 COCH COG5 COL14A1 COL18A1 COL2A1 COL4A1 COL4A2 COL5A1 COL5A2 COL6A1 COL6A2 COLEC12 COLGALT1 COX15 COX6A1 COX6B1 COX7C COX8A CPD CPE CPNE3 CPSF1 CPSF2 CPSF3 CPSF6 CPVL CREB3L2 CREG1 CRIM1 CRTAP CSE1L CSNK1E CSNK2B CSPG4 CSPG5 CST3 CSTB CTNNB1 CTSA CTSC CTSD CTSZ CTTNBP2NL CTXN1 CUL4B CYB5R1 CYB5R3 CYBA CYC1 CYP2S1 CYP4X1 CYP51A1 DAD1 DAG1 DARS2 DAZAP1 DCAF15 DCBLD2 DCHS1 DCTPP1 DDOST DDRGK1 DDX17 DDX21 DEGS1 DERL1 DERL2 DGAT1 DGKE DHCR24 DHCR7 DHRS3 DHX15 DHX9 DIP2B DIS3 DLL3 DMAC1 DNAJA3 DNAJB11 DNAJC1 DNASE2 DOLK DOLPP1 DPAGT1 DPY19L1 DPY19L3 DPY19L4 DR1 DSC2 DSC3 DSG2 DTL DYNC1H1 DYNC2I2 DYNLRB1 E2F1 ECE1 ECHS1 EDEM3 EDIL3 EEF1A2 EEF2 EFNA5 EFNB1 EFNB3 EI24 EIF2S3 EIF3A EIF3G EIF3I EIF4EBP1 EIF4EBP2 EIF4G2 EIF5B ELAVL1 ELMOD2 ELOB ELOVL2 ELOVL4 ELOVL5 ELP5 EMC1 EMC10 EMC7 EMD EMP2 EMP3 ENDOD1 ENO1 ENPP1 ENPP4 ENTREP3 EPCAM EPHA2 EPHA7 EPHX1 EPHX4 EPRS1 ERAL1 ERF ERG28 ERGIC1 ERGIC3 ERH ERMP1 ERO1A ERO1B ERP29 ERP44 ESD ESYT1 ESYT2 EXOSC10 EXOSC5 EXT2 EXTL3 F11R F2R F2RL1 FAABTP FADS2 FAF1 FAF2 FAM168B FAM171A2 FAM171B FAM20B FAM234B FAM8A1 FANCE FARSB FASN FBL FBLN1 FBLN5 FBN2 FBXO7 FITM2 FKBP10 FLT1 FLVCR1 FOXO1 FOXRED2 FREM2 FRRS1 FSCN1 FSTL1 FTL FUBP3 FUCA1 FUCA2 FURIN FUS FXYD5 FZD2 FZD3 FZD5 FZD7 FZD8 G6PC3 GAA GABRD GALNT18 GALNT2 GALNT3 GALNT6 GALNT7 GANAB GAPDH GBF1 GCN1 GDE1 GDI1 GDPD1 GGA2 GGH GGT7 GHITM GINM1 GJA1 GJB2 GLA GLO1 GLT8D2 GM2A GMPS GNAI3 GNB1 GNL3 GNS GOLM1 GOT1 GOT2 GPAA1 GPAT4 GPC4 GPC6 GPN2 GPR107 GPR137B GPR180 GPRC5A GRID1 GRINA GRN GSK3A GTF3C1 GUSB GXYLT1 GXYLT2 H1-2 H1-3 H1-4 H2AC11 H2AC12 H2AC13 H2AC17 H2AC25 H2AC6 H2AC8 H2AX H2BC12 H2BC13 H2BC17 H2BC21 H2BC26 H2BC5 H3C10 H4C16 H4C3 H4C5 H4C8 H6PD HACD1 HACD2 HACD3 HACL2 HADHA HAPSTR1 HASPIN HCFC1 HDLBP HEG1 HEXB HIGD2A HINT3 HLA-A HLA-B HLA-C HLA-DRB1 HLA-E HM13 HMGB2 HMGCR HNRNPA2B1 HNRNPAB HNRNPF HNRNPH2 HNRNPH3 HNRNPM HNRNPU HNRNPUL1 HPRT1 HS2ST1 HS6ST2 HSD17B12 HSP90AA1 HSP90AB1 HSP90B1 HSPA13 HSPA4 HSPA5 HSPA8 HSPA9 HSPD1 HSPG2 HYOU1 IARS1 IARS2 ICE1 ICMT IFNAR1 IFNGR1 IGF1R IGF2R IGFBP2 IGSF3 IGSF8 IKBIP IL10RB IL13RA1 IL17RA ILF2 IMPDH2 INSR INTS10 INTS2 IPO7 IPO9 IRS4 ITFG1 ITGA5 ITGAV ITGB1 ITM2B ITM2C ITPR3 JAG2 JAGN1 JAM3 KCNA3 KCNK1 KDELR1 KDELR2 KDELR3 KDM1A KHSRP KIAA2013 KIF1A KIF20A KIF3B KIF5B KIFC1 KLF12 KLHDC3 KLHL15 KPNA2 KPNA3 KPNB1 KRTCAP2 LAMA1 LAMB1 LAMB2 LAMC1 LAMP1 LAMP2 LAPTM4A LAPTM4B LARP1 LARP4B LBR LCLAT1 LDB1 LDHB LEMD3 LEPR LEPROT LGALS3BP LGMN LGR4 LGR5 LHFPL4 LHFPL6 LIFR LIN7C LINGO1 LIPA LMAN1 LMBRD1 LMBRD2 LMF2 LMNB1 LMTK2 LNPEP LOX LOXL2 LPCAT1 LPCAT2 LPCAT3 LPCAT4 LPL LRP1 LRP11 LRP2 LRP5 LRRC40 LRRC41 LRRC58 LRRC59 LRRC8C LRRC8D LSM14A LSR LTA4H LTAP1 LTBP1 MACO1 MAGT1 MAL2 MAN1A1 MAN1A2 MAN2A1 MAN2B1 MANEA MANSC1 MAP1B MAPK1 MAPK1IP1L MAPRE1 MARCHF6 MARCKS MARVELD1 MBOAT2 MBTPS1 MBTPS2 MCM2 MCM3 MCM4 MCM5 MCM6 MCOLN1 MDC1 MDH2 ME1 MED1 MED13L MED14 MEGF8 MELTF MESD MET METTL25B MFAP3 MFGE8 MFN2 MFSD12 MFSD6 MGAT5 MIA3 MICA MICU2 MIF MIGA1 MLEC MLLT1 MMADHC MMGT1 MMP15 MOB1A MOGS MOXD1 MRPL13 MRPL3 MRPL37 MRPL51 MRPS31 MSMO1 MTARC1 MTDH MTHFD1 MTMR6 MTOR MTPN MYADM MYBL2 MYDGF MYH10 MYH9 MZT1 NAGA NAGLU NARS1 NAT10 NAXE NCAPD2 NCAPG NCBP1 NCKAP1 NCR3LG1 NCSTN NDC1 NDFIP1 NDFIP2 NDST1 NDUFA1 NDUFA11 NDUFA12 NDUFA7 NDUFAB1 NDUFB11 NDUFC2 NDUFC2-KCTD14 NDUFV3 NELFB NEMP1 NFE2L1 NID1 NIPAL3 NLGN2 NME2 NOC2L NOL9 NOMO1 NOP10 NOTCH1 NOTCH2 NOTCH3 NPC1 NPDC1 NPTN NPTX1 NPTX2 NPTXR NRCAM NRM NRP1 NTN1 NUCB1 NUCKS1 NUCLEOLIN NUDCD1 NUDT21 NUFIP2 NUP133 NUP155 NUP188 NUP205 NUP210 NXPH4 NYNRIN OCLN ODAD3 ODC1 ORC3 ORMDL1 ORMDL2 OS9 OSTC OSTM1 OTULINL OXA1L P3H1 P3H4 P4HA1 P4HB PACC1 PAK2 PAQR8 PARM1 PARP1 PATL1 PCBP1 PCDH7 PCDHGA11 PCDHGC3 PCMT1 PCNA PCNX3 PCSK1N PCYOX1 PDCD11 PDE3B PDIA3 PDIA4 PDIA6 PDZD8 PEBP1 PEMT PERP PFAS PFKP PFN1 PGAP1 PGD PGK1 PGLS PGRMC1 PHGDH PHIP PIEZO1 PIGK PIGM PIGO PIGQ PIGT PINK1 PITHD1 PITRM1 PKM PLBD2 PLGRKT PLK1 PLOD1 PLOD2 PLOD3 PLP2 PLPP3 PLS3 PLXNA1 PLXNA2 PLXNA3 PLXNB2 PM20D2 PMP22 PMPCA PNKD PNP PODXL PODXL2 POFUT1 POGLUT2 POGLUT3 POLR2A POLR2J POMK POMP POMT1 PPA1 PPIB PPIC PPIF PPP2CA PPP2R1A PPP5C PPT1 PPT2 PRAF2 PRCP PRDX1 PRDX2 PRDX3 PRDX4 PRDX6 PRELID1 PREP PRKAA2 PRKCSH PRNP PROCR PROSER1 PRPF19 PRPF40A PRPF8 PRPS1 PRR11 PRRC1 PRRC2A PRSS23 PSAP PSAT1 PSENEN PSMB1 PSMB2 PSMB3 PSMD14 PSMD3 PSMD8 PTBP1 PTBP3 PTDSS1 PTDSS2 PTGFRN PTK7 PTPN1 PTPRF PTPRG PTPRS PTPRU PTTG1 PVR PXDN QPCT QPCTL QSER1 QSOX1 QSOX2 RAB10 RAB11B RABAC1 RAC3 RAD21 RADX RANBP2 RB1 RBBP7 RBM14 RCC2 RCN1 RCN2 REEP3 REEP4 REEP5 RER1 RET RFT1 RHBDD2 RHOA RNASEH2A RNASEK RNF128 RNF130 RNF139 RNF167 RNF5 RNFT1 RNFT2 ROBO1 ROR1 RPA1 RPF1 RPL11 RPL27 RPL3 RPL35 RPL36 RPL37 RPL37A RPL5 RPL6 RPL8 RPLP0 RPLP1 RPLP2 RPN1 RPN2 RPS11 RPS13 RPS14 RPS16 RPS19 RPS2 RPS23 RPS4X RPS5 RPS6 RRM1 RTCB RTN3 RTN4 RTN4RL2 RUSF1 S100A10 S100A11 SAE1 SAMM50 SARAF SAT1 SC5D SCAF1 SCAF4 SCAMP2 SCAMP3 SCAP SCARB1 SCARB2 SCCPDH SCD SCD5 SCML1 SCYL2 SDC3 SDF4 SDHB SDHC SDK1 SEC23B SEC61A1 SEC61A2 SEC62 SEC63 SEL1L SELENOF SELENOI SELENON SEMA3C SERBP1 SERINC1 SERINC2 SERINC3 SERPINE2 SERPINF1 SERPINH1 SF1 SF3B1 SF3B3 SF3B4 SF3B5 SFPQ SFRP5 SFXN1 SGCB SGCE SGPL1 SGPP1 SGPP2 SGTA SIGMAR1 SIL1 SKP2 SLC11A2 SLC12A2 SLC12A7 SLC15A4 SLC16A1 SLC16A10 SLC16A13 SLC16A14 SLC16A2 SLC16A9 SLC17A5 SLC18B1 SLC19A1 SLC19A2 SLC1A1 SLC1A3 SLC1A4 SLC1A5 SLC20A1 SLC25A17 SLC25A5 SLC26A2 SLC27A2 SLC27A4 SLC29A1 SLC2A1 SLC2A12 SLC2A13 SLC30A1 SLC30A5 SLC30A7 SLC31A1 SLC33A1 SLC33A2 SLC35B2 SLC35B4 SLC35E1 SLC35E3 SLC35F1 SLC35F2 SLC35F6 SLC38A1 SLC38A10 SLC38A12 SLC38A2 SLC39A1 SLC39A10 SLC39A14 SLC39A3 SLC39A6 SLC39A7 SLC39A8 SLC3A2 SLC41A1 SLC41A2 SLC41A3 SLC44A1 SLC44A2 SLC47A1 SLC4A2 SLC52A2 SLC5A3 SLC5A6 SLC60A2 SLC68A1 SLC6A15 SLC6A6 SLC6A8 SLC6A9 SLC71A1 SLC71A2 SLC75A1 SLC7A1 SLC7A11 SLC7A2 SLC7A5 SLC9A1 SLC9A7 SLC9D1 SLCO3A1 SLCO4A1 SLCO4C1 SLIT2 SMARCA5 SMARCC2 SMC1A SMG5 SMO SMOC1 SND1 SNRNP200 SNRNP70 SNRPA SNRPB SNRPC SNRPF SNX19 SNX30 SOAT1 SOD1 SORT1 SPCS1 SPG21 SPINT2 SPNS1 SPPL2A SPPL3 SPTLC1 SPTLC2 SQLE SRD5A3 SREBF2 SRM SRPRA SRPRB SRRM1 SRRM2 SRSF2 SRSF3 SRSF4 SRSF9 SSR1 SSR2 SSR3 SSR4 SSRP1 SSU72 STARD7 STC2 STOM STOML2 STT3A STT3B STXBP1 SUCO SULF2 SUN2 SUPT16H SUPT20H SURF4 SV2A SYNGR1 SYNGR2 SYPL1 SYPL2 SYT11 SYVN1 TAF9B TAGLN2 TAP1 TAP2 TAPBP TASOR2 TCF20 TCP1 TCTN2 TCTN3 TECR TENM3 TET1 TEX261 TFRC TGFB1 THBS4 THRAP3 TIMM50 TIMP1 TIMP3 TIPRL TLCD3A TM7SF3 TM9SF1 TM9SF2 TM9SF3 TM9SF4 TMBIM4 TMBIM6 TMCO1 TMED10 TMED2 TMED3 TMED4 TMED5 TMED7 TMED7-TICAM2 TMED8 TMED9 TMEM101 TMEM109 TMEM115 TMEM123 TMEM131 TMEM132A TMEM132E TMEM145 TMEM147 TMEM160 TMEM161A TMEM161B TMEM164 TMEM168 TMEM178B TMEM179B TMEM181 TMEM184B TMEM184C TMEM185B TMEM205 TMEM209 TMEM223 TMEM230 TMEM242 TMEM245 TMEM248 TMEM255A TMEM259 TMEM33 TMEM38A TMEM38B TMEM41A TMEM41B TMEM43 TMEM50A TMEM59 TMEM59L TMEM63A TMEM63B TMEM63C TMEM70 TMEM9 TMEM97 TMPO TMPPE TMTC3 TMTC4 TMX1 TMX2 TMX4 TNFRSF10D TNFRSF21 TNKS TOMM20 TOP2A TOR1A TOR1AIP1 TOR3A TOX3 TPBG TPP1 TPR TPX2 TRAM1 TRAPPC1 TRIM28 TRUB1 TSC22D3 TSPAN12 TSPAN13 TSPAN15 TSPAN3 TSPAN33 TSPAN6 TSPAN7 TSPYL1 TTC1 TTC17 TTF2 TTYH3 TUBA1B TUBA1C TUBB TUBB4B TUBG1 TUFM TUSC3 TWSG1 TXN TXNDC12 U2AF1 U2AF2 UBA1 UBA2 UBAP2L UBE2A UBE2D2 UBE2E1 UBE2J1 UBE2M UBE2R2 UBE2S UBE2T UBE3C UBE4A UBIAD1 UBQLN1 UCK2 UFL1 UGCG UGGT2 UGT8 UNC5B UNC93B1 UNG UQCR10 UQCRFS1 UQCRQ USP15 USP9X UTP4 VANGL2 VARS1 VAT1 VCAN VCP VDAC1 VIM VKORC1 VKORC1L1 VLDLR VMA21 VMP1 VTA1 WARS1 WASF2 WASF3 WBP11 WFS1 WLS XK XPO5 XPO7 XPR1 XRCC5 XTBD1 YARS1 YIF1A YIF1B YIPF2 YIPF3 YME1L1 YWHAB YWHAE YWHAG ZC3H13 ZC3HAV1 ZCCHC12 ZDHHC12 ZDHHC13 ZDHHC18 ZDHHC2 ZDHHC21 ZDHHC22 ZDHHC24 ZDHHC9 ZFR ZMPSTE24 ZNF207 ZNF264 ZNF703 ZRANB2

Column: 41467_2022_30322_MOESM13_ESM.xlsx-Fig_S7f-Symbol
Genes (1044): ABCA2 ABCA3 ABCC1 ABCC4 ABCC5 ABHD12 ABHD16A ABHD3 ACSL3 ACVR1B ADAM10 ADAM15 ADAM9 ADCK2 ADCY3 ADCY6 ADGRA3 ADGRB2 ADGRL2 ADIPOR2 ADM ADORA2B ADPGK AGA AGPAT1 AGPAT2 AGPAT3 AGRN AGTRAP AIG1 AKAP1 ALCAM ALG1 ALG12 ALG2 ALG3 ALG5 ALG6 ALG8 ALG9 AMFR ANGEL1 ANKLE2 ANO6 APH1A APLP1 APLP2 APMAP APOC1 APOE APP ARL6IP1 ARL6IP5 ARL6IP6 ARSK ARV1 ASAH1 ASPH ATAD1 ATF6B ATG9A ATP11A ATP11B ATP11C ATP13A1 ATP13A2 ATP13A3 ATP1A1 ATP1A3 ATP1B1 ATP1B3 ATP2A2 ATP2B1 ATP2C1 ATP6AP1 ATP6AP2 ATP6V0A1 ATP6V0A2 ATP6V0B ATP6V0C ATP6V0E1 ATP8B2 ATP9A ATRAID AUP1 B2M B3GALT6 B3GAT3 B4GALT1 B4GALT3 B4GALT5 B4GALT7 BACE2 BAMBI BCAP29 BCAP31 BFAR BLCAP BMP6 BMPR1A BPNT2 BRI3BP BSCL2 BSG BST2 BTD BTN2A1 C1GALT1C1 C1QTNF1 C1orf159 C3orf52 C5orf15 C6orf120 C6orf89 CACNA2D1 CADM1 CADM4 CALR CALU CANT1 CANX CCDC47 CD151 CD164 CD276 CD320 CD44 CD46 CD47 CD55 CD58 CD59 CD63 CD81 CD9 CD99 CD99L2 CDC50A CDH2 CDIPT CDS2 CEPT1 CERCAM CERS2 CERS4 CERS5 CERS6 CGRRF1 CHID1 CHPF2 CHPT1 CHRNA5 CHST10 CHST14 CHST15 CHSY1 CISD2 CKAP4 CLCC1 CLCN3 CLCN7 CLDN12 CLDND1 CLN3 CLN5 CLN6 CLPTM1 CLPTM1L CLSTN1 CLU CMTM3 CMTM6 CMTM8 CNIH1 CNIH4 CNNM1 CNNM3 CNPY2 CNPY3 CNPY4 COCH COL4A1 COL4A2 COL6A1 COLGALT1 COMT COX6A1 CPD CPE CPVL CREG1 CRELD1 CRELD2 CRTAP CSGALNACT2 CST3 CTSA CTSB CTSC CTSD CTSL CTSV CTSZ CXCL16 CYB561A3 CYB561D2 CYB5R1 CYBA CYBC1 CYP51A1 DAD1 DAG1 DDOST DDR1 DDRGK1 DEGS1 DERL1 DERL2 DGAT1 DGCR2 DHCR24 DHCR7 DHRS13 DHRS3 DHRS7 DHRS7B DIAPH1 DNAJB11 DNAJB12 DNAJC1 DNAJC10 DNAJC18 DNASE2 DOLK DOLPP1 DPAGT1 DPM3 DPY19L1 DPY19L3 DRAM2 DSE DSG2 EBP EBPL ECE1 EDEM1 EDEM2 EDEM3 EFNA3 EFNB1 EGFL7 ELMOD2 ELOVL1 ELOVL2 ELOVL5 ELOVL6 ELOVL7 EMB EMC1 EMC10 EMC3 EMC4 EMC7 EMP2 EMP3 ENTPD4 ENTPD6 ENTREP3 EPCAM EPDR1 EPHA2 EPHB4 EPHX1 ERBB2 ERG28 ERGIC1 ERGIC2 ERGIC3 ERLEC1 ERLIN1 ERLIN2 ERMP1 ERO1A ERO1B ERP29 ESYT1 ESYT2 EXD2 EXT1 EXT2 EXTL2 EXTL3 F11R F2R F2RL1 FAABTP FADS1 FADS2 FAF2 FAM171A1 FAM174A FAM20C FAM234A FAM3C FAM8A1 FAT1 FBLN1 FBN2 FCGRT FGFR1 FGFRL1 FJX1 FKBP10 FKBP11 FKBP14 FKBP2 FKBP7 FKBP9 FKRP FLVCR1 FN1 FSTL1 FUCA1 FUCA2 FURIN FUT8 FXYD5 FZD6 G6PC3 GAA GALNT1 GALNT14 GALNT18 GALNT2 GALNT7 GANAB GBA1 GGCX GGH GGT7 GHDC GINM1 GJA1 GJB2 GJC1 GLA GLB1 GLCE GLG1 GLMP GLT8D1 GM2A GNPTAB GNPTG GNS GOLIM4 GOLM1 GOLM2 GOLT1B GPAA1 GPAT4 GPHRA GPR107 GPRC5C GPX3 GPX8 GRINA GRN GUSB GXYLT1 HACD1 HACD2 HACD3 HACL2 HAPLN3 HERPUD1 HEXA HEXB HLA-A HLA-B HLA-C HLA-DMB HLA-DQB1 HLA-E HLA-F HM13 HMGCR HS2ST1 HS6ST1 HSD17B11 HSD17B12 HSP90B1 HSPA13 HSPA5 HYAL2 HYOU1 ICMT IFI27L1 IFI30 IFI6 IFITM1 IFNAR1 IFNGR1 IGF2R IGFBP2 IGFBP5 IGSF3 IGSF8 IKBIP IL10RB IL13RA1 INSIG1 ITFG1 ITGA5 ITGB1 ITGB5 ITM2B ITM2C JAG2 JAGN1 JAM3 JKAMP KCNK1 KDELR1 KDELR2 KDELR3 KDSR KIAA0319L KIAA2013 KIRREL1 KRTCAP2 KTN1 LAMA5 LAMB1 LAMB2 LAMC1 LAMP1 LAMP2 LAPTM4A LAPTM4B LBR LCLAT1 LDLRAD3 LEMD2 LEMD3 LEPROT LEPROTL1 LGALS3BP LGMN LGR4 LHFPL6 LIPA LMAN1 LMAN2 LMAN2L LMBR1 LMBR1L LMBRD1 LMF2 LNPK LOXL1 LPCAT1 LPCAT2 LPCAT3 LPCAT4 LRFN1 LRP11 LRP5 LRP6 LRP8 LRPAP1 LRRC8A LRRC8D LSR LY6E M6PR MAGT1 MAN1B1 MAN2A1 MAN2A2 MANEAL MANF MARVELD1 MBOAT7 MBTPS1 MBTPS2 MCAM MCFD2 MCOLN2 MDK MEGF8 MESD MET MFAP3 MFGE8 MFSD1 MFSD11 MFSD12 MGAT1 MGAT2 MGAT5 MGST1 MGST2 MIA3 MICA MICB MIGA2 MINPP1 MLEC MMGT1 MOGS MPDU1 MPPE1 MPZL1 MSMO1 MT-ATP6 MT-ATP8 MT-CO1 MT-CO2 MT-CO3 MT-CYB MT-ND1 MT-ND2 MT-ND3 MT-ND4 MT-ND4L MT-ND5 MT-ND6 MTDH MUL1 MXRA7 MYADM MYDGF NAAA NAGA NAGLU NAT14 NBL1 NCLN NCSTN NDC1 NDFIP1 NDFIP2 NDST2 NDUFC2 NECTIN2 NEMP1 NEO1 NETO2 NEU1 NFE2L1 NHLRC3 NICOL1 NID2 NIPA1 NIPAL3 NOMO1 NOMO2 NOMO3 NOTCH2 NPC1 NPDC1 NPTN NPTX1 NRCAM NRM NSMCE3 NT5C3A NUCB1 NUCB2 NUP210 OAF OCIAD1 OCLN ORMDL1 ORMDL2 ORMDL3 OS9 OSTM1 P2RX4 P2RX5 P3H1 P3H4 P4HA1 P4HA2 P4HB P4HTM PABPC1L PACC1 PAM PAQR3 PAQR4 PCNX3 PCNX4 PCOLCE2 PCSK6 PCSK7 PCYOX1 PDGFRL PDIA3 PDIA4 PDIA6 PDZD8 PEDS1 PEMT PERP PGAP4 PGRMC1 PGRMC2 PHTF2 PIEZO1 PIGF PIGG PIGH PIGK PIGL PIGM PIGN PIGO PIGQ PIGT PIGU PKDCC PLD3 PLOD1 PLOD2 PLOD3 PLP2 PLXNA1 PLXNB2 PLXND1 PMP22 PODXL PODXL2 POFUT1 POFUT2 POGLUT3 POMGNT1 POMGNT2 POMT1 PON2 POR PPIB PPIC PPP1R15B PPT1 PPT2 PRAF2 PRCP PRDX4 PRKCSH PRNP PROCR PRRG1 PRSS23 PSAP PSEN1 PSEN2 PSENEN PTDSS1 PTDSS2 PTGFRN PTPRA PTPRF PTPRG PTPRK PTPRS PTPRU PTTG1IP PVR QPCT QPCTL QSOX1 QSOX2 RABAC1 RCN1 RCN2 RDH10 RDH11 RDH14 REEP3 REEP4 REEP5 RER1 RETREG3 RETSAT RFT1 RHBDD1 RHBDD2 RHBDD3 RMDN3 RNASEK RNASET2 RNF121 RNF13 RNF139 RNF145 RNF149 RNF215 RNF26 RNFT1 ROBO1 RPN1 RPN2 RRBP1 RTN3 RTN4 RUSF1 SAMD8 SAR1B SARAF SC5D SCAMP1 SCAMP2 SCAMP3 SCAMP4 SCAP SCARB1 SCARB2 SCD SCD5 SCPEP1 SDC1 SDC2 SDC3 SDC4 SDF2 SDF2L1 SDF4 SEC11C SEC61A1 SEC61A2 SEC62 SEC63 SELENOI SELENOM SELENON SELENOP SELENOS SELENOT SERINC1 SERINC2 SERINC3 SERPINE2 SERPINF1 SERPINH1 SFRP1 SFT2D1 SFT2D2 SGCB SGCE SGPL1 SGPP1 SGSH SIGMAR1 SIL1 SLC10A3 SLC11A2 SLC12A2 SLC15A4 SLC16A1 SLC16A2 SLC17A5 SLC18B1 SLC19A1 SLC19A2 SLC1A5 SLC20A1 SLC20A2 SLC22A5 SLC23A2 SLC26A2 SLC27A2 SLC27A3 SLC27A4 SLC29A1 SLC29A2 SLC2A1 SLC30A5 SLC30A6 SLC31A1 SLC33A1 SLC33A2 SLC35A1 SLC35A2 SLC35A3 SLC35B1 SLC35B2 SLC35B4 SLC35E1 SLC35F2 SLC35F5 SLC35G2 SLC35H1 SLC37A3 SLC37A4 SLC38A1 SLC38A10 SLC38A2 SLC38A9 SLC39A1 SLC39A10 SLC39A14 SLC39A3 SLC39A6 SLC39A7 SLC39A8 SLC39A9 SLC3A2 SLC41A1 SLC41A3 SLC44A2 SLC46A1 SLC47A1 SLC4A2 SLC52A2 SLC5A6 SLC61A1 SLC66A1 SLC6A15 SLC6A6 SLC71A1 SLC71A2 SLC75A1 SLC7A1 SLC7A2 SLC7A5 SLC7A6 SLC9D1 SLCO4A1 SMO SMOC1 SNX14 SNX19 SOAT1 SORT1 SPCS1 SPCS2 SPCS3 SPINT2 SPNS1 SPPL2A SPPL3 SPTLC1 SPTLC2 SQLE SRD5A3 SREBF1 SREBF2 SRPRA SRPRB SSR1 SSR2 SSR3 SSR4 ST7 ST7L STARD3 STC2 STEAP1 STEAP3 STIM1 STOM STT3A STT3B SUCO SULF2 SUMF2 SUN1 SUN2 SURF4 SYNGR1 SYNGR2 SYP SYPL1 SYS1 SYVN1 TACC1 TAP1 TAP2 TAPBP TBL2 TCTN1 TCTN3 TECR TEX261 TEX264 TFRC TGFBR1 TGOLN2 THEM6 TIMP1 TIMP2 TLCD1 TLCD3A TM2D1 TM2D2 TM2D3 TM7SF2 TM7SF3 TM9SF1 TM9SF2 TM9SF3 TM9SF4 TMBIM1 TMBIM4 TMBIM6 TMCO1 TMED1 TMED10 TMED2 TMED3 TMED4 TMED5 TMED7 TMED9 TMEM101 TMEM106B TMEM109 TMEM115 TMEM123 TMEM129 TMEM132A TMEM138 TMEM147 TMEM161A TMEM161B TMEM164 TMEM165 TMEM170A TMEM179B TMEM18 TMEM181 TMEM184B TMEM185A TMEM185B TMEM192 TMEM201 TMEM205 TMEM208 TMEM209 TMEM214 TMEM222 TMEM223 TMEM237 TMEM245 TMEM248 TMEM254 TMEM259 TMEM33 TMEM35B TMEM38B TMEM39A TMEM39B TMEM41A TMEM41B TMEM43 TMEM50A TMEM50B TMEM59 TMEM60 TMEM62 TMEM63B TMEM68 TMEM80 TMEM87A TMEM9 TMEM94 TMEM97 TMEM98 TMT1A TMTC3 TMTC4 TMUB2 TMX1 TMX2 TMX3 TMX4 TNFRSF10B TNFRSF10D TNFRSF12A TNFRSF1A TNFRSF21 TOR1A TOR1AIP1 TOR1B TOR2A TOR3A TP53I13 TPBG TPP1 TPRA1 TRAM1 TSPAN13 TSPAN14 TSPAN15 TSPAN3 TSPAN31 TSPAN33 TSPAN6 TSPAN9 TTC13 TTC17 TTLL3 TTYH3 TUSC3 TWSG1 TXNDC11 TXNDC12 TXNDC15 TXNDC5 UBAC2 UBE4A UBIAD1 UGGT1 UNC50 UXS1 VEGFA VEZT VKORC1 VKORC1L1 VMP1 VOPP1 WLS XBP1 XPR1 XRCC2 XXYLT1 YIF1A YIF1B YIPF1 YIPF2 YIPF3 YIPF4 YIPF6 ZDHHC12 ZDHHC13 ZDHHC18 ZDHHC20 ZDHHC5 ZDHHC8 ZDHHC9 ZFYVE27 ZMPSTE24

Column: 41467_2022_30322_MOESM11_ESM.xls-up_tumor-Symbol
Caption: to substantially impaired cell signaling and tumor-stroma cross-talk (Supplementary Fig. 7e and Supplementary Data **8**)  Supplementary Data 8
Genes (956): A1BG AAK1 AAMDC ABCB9 ABCF1 ABHD18 ABI2 ABL2 ACAP1 ACBD7 ACP7 ACTA2 ACTC1 ACTG2 ADAM23 ADAMTS4 ADAMTSL3 ADAP2 ADD2 ADIPOQ AGBL2 AICDA AIF1 AK9 AKAP9 AKT3 ALDH8A1 ALOX5AP ALPK1 ANGPTL4 ANK2 ANKRD11 ANKRD18A ANKRD18B ANKRD23 ANKRD26 ANKRD30A ANKRD36 ANKRD36C ANKRD54 ANXA6 APBA2 APC2 APLP1 APOBEC3C APOBEC3F APOC1 AR AREG ARHGAP8 ARHGDIB ARHGDIG ARHGEF15 ARID3A ARID4A ARID4B ARMC9 ARNT2 ARSG ARSI ART3 ASGR1 ATAD3C ATP1A3 ATP5MGL ATP6V1E2 ATP8B2 ATRX AVIL B3GALNT2 BAZ1A BAZ1B BAZ2A BAZ2B BCAT1 BCL2A1 BDP1 BOD1L1 BORCS8 BPTF BRCA1 BRCA2 BRD2 BRD4 BRD9 BRF1 BRI3BP BRSK1 BRSK2 BTBD19 BTN3A2 BUB1 BUD23 C12orf43 C14orf132 C1QL4 C1orf35 C2 C21orf58 C2orf68 C3orf62 C4orf36 C5AR1 C5orf63 C9orf78 CA8 CABP4 CABYR CACNA1D CACNA1F CACNA1G CACNG7 CACNG8 CALB2 CALD1 CAMK1 CAMK1D CAMKK1 CASP14 CASTOR2 CAVIN1 CBS CBX6 CCAR1 CCBE1 CCDC13 CCDC142 CCDC144A CCDC15 CCDC150 CCDC18 CCDC191 CCDC30 CCDC34 CCDC40 CCDC60 CCDC69 CCDC74A CCDC85B CCDC88A CCDC88B CCDC91 CCL5 CD163 CD22 CD300E CD6 CD82 CDH3 CDH4 CDK11A CEBPB CELF5 CENPE CENPL CEP112 CEP152 CEP164 CEP19 CEP290 CEP43 CEP76 CES1 CFAP157 CFAP221 CFAP251 CFAP70 CFAP74 CFP CHAF1A CHAF1B CHD4 CHD6 CHGB CHN2 CHRNA5 CHRNB1 CIART CIP2A CKAP2L CLEC2B CLGN CLIP1 CLMP CLSPN CNDP1 CNKSR3 CNN1 COG8 COL7A1 COMP CORO1A COTL1 COX6B2 CPA4 CPEB1 CPM CPT1C CRISPLD2 CRMP1 CRX CSF2RA CSF3R CSKMT CSMD1 CSPP1 CT45A1 CT45A3 CTCFL CTSW CTU1 CWC25 CWF19L2 CXCL12 CXCL14 CXorf38 CYGB CYP1B1 CYP27C1 CYP2C9 CYP46A1 CYTH4 DACT3 DAW1 DBP DCN DDX10 DDX18 DDX27 DDX46 DDX52 DDX55 DDX6 DENND2A DHODH DHRS2 DHX33 DIAPH3 DIO2 DLGAP1 DMRTC1 DNAAF10 DNAI4 DNAJC18 DNAJC2 DNAJC5G DNASE1 DNMT1 DOC2A DOCK10 DPF1 DRC3 DRC9 DSTYK DUOX1 DUSP18 DUSP7 DYNC2I1 DZIP3 EFCAB11 EHD3 EIF2AK4 EIF2S3B EIF5A2 EIF5B ELMO1 ELMOD1 ELN EMB EMX2 ENTPD1 ENTREP3 EPHA1 ERAP2 ERCC4 ERN2 ESF1 ETFBKMT EXOC3L2 FAABTP FAAP24 FADS3 FADS6 FAM133B FAM161A FAM184B FAM216A FAM217B FAM221B FAM228B FAM229B FAM47E FAM9A FBXL18 FBXO2 FBXO24 FBXO27 FBXW10 FBXW7 FCER1G FERMT3 FEZF2 FFAR2 FGF23 FGFR1 FHL1 FJX1 FKBP1B FKBP5 FLI1 FLT3LG FLVCR1 FMNL1 FOSL1 FRG1 FRMPD1 FSD1 FTMT FUT2 FUT8 FYB1 FYN GABPB2 GALNT13 GALNT14 GAMT GARIN1A GAS7 GFOD2 GFRAL GJC1 GKAP1 GLTP GMEB1 GMFG GNB4 GNG2 GNG4 GNGT2 GON4L GPATCH11 GPATCH4 GPC1 GPC2 GPM6A GPR155 GPR82 GPR85 GPRC5B GPSM3 GREB1 GSTM3 GSTO2 GTF2IRD2 GTSE1 GXYLT1 H2AC13 H2AC25 H3C8 H6PD HAMP HARBI1 HAVCR1 HCK HCLS1 HECW1 HEG1 HES2 HINFP HIP1 HIPK2 HLA-DOA HLA-F HMGB1 HMGN5 HOMER1 HOMER2 HOPX HOXB13 HOXC8 HOXD3 HPN HSCB HSPA1L HVCN1 HYCC2 HYKK HYPK IBA57 ICA1L ICAM4 IFI27 IFIT1 IFIT2 IFIT3 IFNL1 IFNL2 IFT22 IFT38 IFT81 IGFBP5 IKBKG IL11 IL1B IL27RA IL6R IL7R IMMP1L INA INHBB INIP INPP5B INTU IQCN IRF1 IRF2BPL IRF8 ISG15 ITGAL ITK ITSN2 IZUMO2 JAM3 JCAD KANK2 KAT6B KCNA7 KCNE1 KCNE4 KCNJ14 KCNJ3 KCNJ5 KCNJ6 KCNK3 KCNK6 KCNMA1 KCNMB1 KCTD12 KCTD19 KDM5A KIAA1328 KIF20B KIF3A KIF3C KLC3 KLK2 KLRG1 KLRK1 KMT2B KNOP1 KREMEN1 KRT86 L2HGDH LAT LCP1 LCP2 LETM2 LHCGR LILRB3 LIMD2 LIN52 LIN7B LMOD3 LOXL2 LPAR2 LRCH3 LRRC2 LRRC27 LRRC69 LRRIQ1 LRRN4CL LRTM1 LSAMP LSP1 LST1 LTB LUC7L3 LY6K LYAR LYRM7 MAB21L3 MACF1 MAFB MAGI1 MAGI2 MAP1B MAP3K9 MAP4K1 MAP4K4 MAP7D2 MAP7D3 MAP9 MARCHF4 MAST1 MCAM MCOLN2 MCTP1 MDGA1 MECOM MED19 MEF2C MEIOC MEIS2 METTL16 METTL2B METTL8 MIGA1 MILR1 MINAR2 MIPOL1 MIXL1 MMACHC MMS22L MNS1 MOGAT3 MOSPD2 MPP1 MR1 MROH7 MRPS5 MSRB3 MSX1 MT-ATP8 MT-ND3 MT1M MTAP MTHFR MTO1 MX1 MX2 MYCBP2 MYCBPAP MYH11 MYH14 MYH3 MYH7B MYL9 MYLK3 MYO10 MYO15A MYO1F MYO6 MYT1L NAA15 NAIF1 NAV3 NBPF12 NBPF20 NBPF8 NCF1 NCF4 NCKAP1L NCMAP NCOR1 NDUFAF8 NEB NEIL1 NEK1 NEK10 NEK8 NEMF NEUROD2 NEXN NFKBIB NIBAN1 NIBAN3 NICOL1 NIPAL4 NKAPD1 NLRP12 NME6 NME7 NMNAT1 NMT2 NOM1 NOP58 NOS1 NOTCH3 NPHP1 NPR3 NPTX1 NR0B1 NRDE2 NRG1 NSRP1 NUDT11 NUGGC NUPR1 NXN NXPE3 OASL OBSCN OLAH OLFM1 OPA3 ORAI1 ORAI2 P2RX5 P2RY6 PADI2 PALM3 PAPPA PAQR5 PARD3B PARP11 PBRM1 PBX4 PCDH9 PCLO PCSK7 PCYT1B PDE1B PDE4C PDK4 PDP2 PDZD7 PEAK1 PELP1 PER1 PGPEP1 PHACTR4 PHF14 PHGDH PHKG1 PHLDB1 PHYHD1 PIF1 PIK3AP1 PIK3R3 PITPNM3 PIWIL2 PKD2L2 PLA2G4C PLAC8 PLCB1 PLCE1 PLCXD1 PLCXD3 PLEKHH2 PLEKHO1 PLIN5 PNISR PNLIPRP1 PNPLA5 PNPT1 POLN POLR1G POLR3G POTEF POU2AF1 POU3F4 PPM1K PPM1N PPP2R2C PRDX2 PRKCB PRKCH PROCR PROSER3 PROX1 PRPF38B PRR11 PRR19 PRRC2C PRRX1 PRSS27 PSAT1 PSG2 PSMB9 PSMD1 PTGIR PTMS PTPN13 PTPN14 PTPN7 PURA PUS10 QPRT RAB11FIP4 RAB13 RAB29 RAB3B RAB3IL1 RAB42 RAC2 RAET1E RASGEF1B RASGRP3 RASL10B RBFOX3 RBM20 RBM25 RBMS3 RBP1 RCSD1 RDM1 REEP2 RENBP RERG RFLNB RFX4 RGS2 RHCG RHEX RHOH RIMS2 RIPPLY3 RNASEH1 RNF103-CHMP3 RNF157 RNF19B RNF214 RNFT2 ROCK1 ROR1 RPAP2 RPL10L RPL7L1 RPP14 RPS10-NUDT3 RPS4Y2 RPS6KA5 RRAD RTN4RL2 SAA1 SAGE1 SAMHD1 SAXO5 SBF2 SBK1 SCAI SCIMP SCLY SCNN1D SCRG1 SCYL3 SEMA6B SERAC1 SERF1A SERINC5 SERPINB10 SERPINE1 SGK3 SGO2 SH2D6 SHISA9 SHROOM4 SIGLEC10 SIM2 SKA1 SLC11A1 SLC12A5 SLC14A2 SLC19A3 SLC22A9 SLC24A1 SLC25A21 SLC25A37 SLC25A45 SLC26A2 SLC2A11 SLC2A6 SLC35E3 SLC38A6 SLC3A1 SLC43A2 SLC47A1 SLC4A1AP SLC4A5 SLC4A8 SLC51A SLC68A1 SLC7A14 SLF1 SLFN11 SLFN12L SLITRK4 SLTM SMAD1 SMARCA4 SMC2 SMC6 SMCR8 SMYD4 SNX29 SOCS3 SOCS7 SOWAHC SOX4 SP110 SP140L SPATS2 SPC24 SPI1 SPIB SPINK9 SPN SPOCK1 SPTLC3 SREK1 SRGAP3 SRRM1 SRSF11 ST3GAL1 STAP2 STK10 STK32B STMND1 STPG1 STXBP6 SWSAP1 SYNE1 SYNJ2BP SYNM SYP SYTL2 TACC1 TAF3 TAGLN TARM1 TBC1D32 TBC1D8B TBX3 TCEANC TCF25 TCF4 TECPR1 TERB1 TEX101 TFDP2 THOC2 THSD7A TIPE1 TLCD3B TMEM106A TMEM116 TMEM119 TMEM120B TMEM145 TMEM158 TMEM160 TMEM176A TMEM190 TMEM192 TMEM213 TMEM238 TMEM266 TMEM45A TMEM98 TMT1A TNFSF13B TNFSF14 TNNI3 TNNT1 TNNT2 TNPO3 TNRC6B TNRC6C TNS1 TRIM22 TRIM9 TRIML2 TSLIG3C TTC28 TTC7B TTF2 TTLL10 TTLL7 TTPAL TUB TUBA3D TUBB2B TUBD1 TVP23C TXK TYMP UBE3D UBN1 UBXN4 UBXN7 UCN2 UGT1A1 UGT2A1 UNC13A UPF2 UPF3B UPK1B USE1 USHBP1 USP29 USP8 VASH1 VMA12 VSTM4 VWCE WAS WBP2NL WDR31 WDR43 WDR62 WDR70 WDR82 WIPF2 XAF1 XKR4 XPNPEP3 ZBTB3 ZBTB4 ZBTB8A ZC3H13 ZCCHC3 ZEB1 ZEB2 ZFP42 ZNF101 ZNF106 ZNF114 ZNF169 ZNF19 ZNF208 ZNF225 ZNF302 ZNF320 ZNF345 ZNF347 ZNF396 ZNF397 ZNF417 ZNF429 ZNF430 ZNF431 ZNF483 ZNF500 ZNF506 ZNF530 ZNF551 ZNF554 ZNF568 ZNF585B ZNF606 ZNF66 ZNF669 ZNF674 ZNF677 ZNF714 ZNF724 ZNF773 ZNF793 ZNF843 ZNF90 ZNFX1 ZRSR2 ZSCAN18 ZSCAN5A ZSWIM9 ZYG11B
